Source: Rummagene, which extracts columns of genes from supplementary tables. Genes are given as human symbols even where the study used another organism, and not in the table's order.

Genes (6): MARK2 NEK2 NLK PAK1 RPS6KA5 TTBK1
Column: btae602_supplementary_data.pdf-14-AurA

Genes (7): MAPK8 MARK4 MST1 NEK4 PAK2 PLK1 STK25
Column: btae602_supplementary_data.pdf-14-AurC

Genes (10): DCLK2 GCK MAP3K20 MAP4K5 MINK1 NEK6 PAK3 PLK3 STK3 TAOK2
Column: btae602_supplementary_data.pdf-14-CDC2_CycB1

Genes (9): DYRK2 MAP3K1 MAP3K9 MAP4K4 NEK7 PHKG2 SIK2 STK24 TLK1
Column: btae602_supplementary_data.pdf-14-CDK5_p25

Genes (8): DYRK3 MAP3K10 MAPKAPK3 NEK9 PIM1 RPS6KA2 STK26 TNIK
Column: btae602_supplementary_data.pdf-14-CHK1

Genes (7): MAP3K11 MAPKAPK5 NEK1 NIM1K PIM3 SGK3 TSSK1B
Column: btae602_supplementary_data.pdf-14-CK1δ

Genes (5): MAP3K1 MAP4K5 MAPK8 MAPKAPK3 MAPKAPK5
Column: btae602_supplementary_data.pdf-18-Unnamed_0

Genes (6): MAP3K10 MAP3K11 MAP3K9 MARK2 MARK4 MINK1
Column: btae602_supplementary_data.pdf-19-Unnamed_0

Genes (6): MST1 NEK1 RPS6KA5 STK24 STK26 STK3
Column: btae602_supplementary_data.pdf-20-Unnamed_0

Genes (6): NEK2 NEK4 NEK6 NEK7 NEK9 NIM1K
Column: btae602_supplementary_data.pdf-21-Unnamed_0

Genes (6): NLK PAK1 PAK2 PAK3 PHKG2 PIM1
Column: btae602_supplementary_data.pdf-22-Unnamed_0

Genes (5): PIM3 PLK1 PLK3 RPS6KA2 SIK2
Column: btae602_supplementary_data.pdf-23-Unnamed_0

Paper: PMC11552626
